Gene lists read by software from the paper's tables and supplementary files (Rummagene). Names were converted to human gene symbols, whatever the organism studied; row order is not kept.

Genes (9): SREBF1, CPT1A, MSTN, DGAT1, FABP4, LPL, FAS, LIPE, FN1
Column: fvets-12-1695023.nxml-Table_2-Gene

Paper: PMC12605476
